Source: Rummagene, which extracts columns of genes from supplementary tables. Genes are given as human symbols even where the study used another organism, and not in the table's order.

Genes (5): MC2R, NGDN, PARP9, RARB, TDRP
Column: 12917_2022_3290_MOESM1_ESM.docx-2-Gene
Caption: Additional file 1

Genes (6): FBXO25, MC2R, NGDN, PARP9, RARB, TDRP
Column: 12917_2022_Article_3290.nxml--Gene
Caption: Overall, 24 SNPs passed through the set significance threshold (**1**)  Table of GWAS results for 7 candidate SNPs sorted by the highest P-value. P-value, unadjusted P-value; P-value_BH, P-value adjusted according to Benjamini-Hochberg correction; CHR, chromosome; SNP, single nucleotide polymorphism; BP, genomic position (base-pair); A1, minor allele; F_A, frequency of minor allele in long-lived group; F_U, frequency of minor allele in reference group; A2, major allele; CHISQ, basic allelic chi-square test; OR, estimated odds ratioTDRPMC2RNGDNRARBFBXO25FBXL21PARP9

Paper: PMC9118790
